Paper: PMC9345398 (part 8 of 14)
Gene lists read by software from the paper's tables and supplementary files (Rummagene). Names were converted to human gene symbols, whatever the organism studied; row order is not kept.

Column: CTM2-12-e886-s007.xlsx-Mink-Frontal_lobe-Gene
Caption: Table S2. DEGs in cells of different tissues across all species  Click here for additional data file
Genes (2393): PAQR3, JAK1, FBN2, SLCO1C1, ARHGAP10, DPY19L1, CHN1, RASGRP1, VCAN, RANBP17, RAP1GAP2, VWC2, R3HDM2, LRRK1, SON, BTBD9, BBOX1, NKAIN2, PPP4R1, FMN1, RBPJ, RAI14, CDC42BPA, EFNB2, CXADR, IFNGR1, FAU, LRRC49, ANTXR1, PLEKHA2, AP2B1, MAP6, SSBP4, MAPK14, ESYT2, STMN2, YWHAQ, GAD2, CDH7, SUFU, GLRB, RPS6KA5, RAB27A, NEK7, PTPRM, CPQ, BTBD1, MKLN1, VLDLR, B3GLCT, DEK, NFIB, SLAIN1, ARHGAP44, SEMA5A, SOX6, ATP8A2, ADAMTS12, RAB2A, RIN2, ASTN1, LRRC1, SNX1, TGFB2, TP53BP2, FGD6, SMAP2, GRIA1, KIF6, BICDL1, GUSB, CD47, CXCL14, SEMA4F, ARAP1, PTAR1, GPR158, HMOX1, COL4A3, PDE4B, GABRG2, TMEM59L, ABHD17B, SCAMP5, PDE1C, TENM2, RHOQ, PMEPA1, FAR1, FREM2, PTPRD, CACNG3, FOSL2, AKAP13, TMPO, CDH11, RELN, KLF12, POU2F1, CNNM2, CHRNA7, SHANK2, EPM2A, PRKG2, ZDHHC21, CYP2J2, ACER3, MEIS2, PPP1R13B, IGSF11, COL24A1, CNRIP1, NLGN1, KIAA1328, ETNPPL, MAP2, LGALS3BP, MPZL2, TCEA2, DRC8, IPCEF1, PCSK2, EP300, SLC16A6, HSPA8, PDK4, P3H2, PRTG, ACTR2, GSE1, KLHL13, ERICH3, RADX, BCL11B, VGF, ELOVL4, GRID1, EPS15L1, STAG1, SDC2, CACNB2, SLC4A10, LMO7, GLS, GABRG3, ANK1, GRB14, SIPA1L1, CLSTN2, EXT1, STIM2, NFKBIA, MOV10, KCNIP4, STXBP5L, MRPS6, VAV3, RHBDF1, MCTP2, HAUS2, MAL2, NOL4, NCOA2, CD81, TMEM132D, FBXW11, ITGB8, LY86, COL4A5, RTN4, RNF141, RASGRF2, AKT3, CNTN3, PACS1, RAPGEF2, CCPG1, CLU, DNAAF9, SWAP70, MED12L, FAM169A, ICAM5, DENND4A, FA2H, DENND1B, TTC28, DCC, AK5, CENPP, TARBP1, URI1, PARD6G, RPF1, PHACTR2, KCND2, MFAP3L, FMO1, RAPGEF4, GABRA3, RIMBP2, FAM221A, PCDH19, TNPO1, ZEB2, STXBP6, SOAT1, SNTB2, GNAQ, DPP6, SLC10A7, PARP8, GPR176, TBC1D4, TRIM9, SETD7, EPHA4, ASS1, ADGRB3, NPTN, PRRG1, ID3, PCDH17, CA4, RHOBTB1, FRY, ELAVL4, DNAH6, ANLN, PSPC1, SHC3, JUN, NCKAP1, AR, CBLB, NSG2, AKAP6, RNF130, LCP2, LACTB2, ST3GAL6, TBX15, PDE5A, DNAJC6, PGM5, SNAP25, AUTS2, ZFAND5, AHI1, MTSS2, ARHGEF10, RIMS2, TSC22D3, PPARG, TMEM132C, DGKH, ANKH, RARB, ST8SIA4, NSF, PHKA1, ZFPM2, LAMP5, TIMP3, TNIK, BMP6, PTPN3, DSCAM, NIPAL2, NEDD4, CDC40, FGFR2, ACTN4, GPR162, RPLP1, SNCA, IGF1R, DDIT4, FSTL5, STARD3, ATP2B2, PAM, FAM135A, SYNE1, SIPA1L2, VPS50, GRIN3A, VWC2L, KLHL24, TMX4, SNX18, SERPINE2, ADAMTS5, GRIK1, NUDT5, MAGI2, SHISA9, DENND2B, HSPA14, HSP90B1, AHCYL2, GRIA2, NTNG1, SYTL2, PPIP5K2, RNF220, C10orf90, NEDD9, FARP1, LHFPL2, LYSMD2, SPAG9, GALNT10, MGAT5, COL12A1, TOM1L2, GABARAPL2, BBS7, SLC22A23, HERC1, SLC44A1, CYRIB, ST18, ROR1, LPCAT2, SYN2, CTSC, FGF2, PLCXD2, ALK, PTPRR, DPYSL2, FNIP1, ZDHHC20, ATP6V0E2, RUSC2, LDLRAD3, LHFPL4, MED13L, BAIAP2, PCDH9, ACSL1, ZNF804B, EXOC4, EIF4EBP2, NUBPL, CEP170, NCKAP5, MAML3, PLD5, DYNC2H1, SCAI, ANO5, KCNV1, MXI1, RUNX1, BNIP3, FANCC, NTRK3, TENM4, PRKCE, MBNL1, ABLIM2, SH3KBP1, NDRG1, HS3ST5, SH3RF1, FSTL4, ATL2, TOP1, DAPK1, RBMS1, EFNA5, DDX1, ADRA1A, GABRA4, PTPRZ1, RIT2, SERPING1, AP3B1, PPP3CA, CDK6, ARID1B, LIMCH1, ATF7IP, MTMR12, PLXNC1, OPRM1, SMS, TENM1, RASSF2, WDR6, PBXIP1, ATP2C1, XKR6, MAMDC2, SNX7, DMXL2, HERC2, MATN2, MEST, CORO1A, PKIB, TBC1D5, SYT14, CLVS1, GNAL, FKBP5, DNAJC21, EML5, SCFD2, PLPPR1, ZCCHC24, CCSER2, ACE, SYNPR, ANKS1B, FXYD6, DAB2, SDK1, DDR2, CACUL1, PROS1, PKP4, SCPEP1, CPNE4, SERINC1, TOM1L1, TBXAS1, MYO1E, PCDHGC5, RASA2, IQSEC2, TULP3, UMAD1, KIF26B, FRMD5, EPHA3, ETFA, ARPC5, PTPN14, CCDC6, USP11, ALDH3A2, GRIK2, SEMA3C, NID1, ZNF385B, TMEM132A, POLA1, PIGK, CNKSR3, LRCH3, MEDAG, ASXL3, PAWR, MGLL, SYT17, AGAP1, TANC2, DGKB, SNX10, PLBD2, CSMD2, PNP, CYP7B1, TCF4, SLC44A5, CNNM1, WASF3, DOCK7, APC, CACNA1D, NALF1, RERG, ADAMTS9, EXTL2, KALRN, CBFB, SRP14, ASXL2, CHRDL1, MATCAP2, SLF1, ADISSP, PTPN1, MAN1A2, SH3BP4, CERT1, RAB3C, CACHD1, PRDM5, HIP1, SEC24B, GALNT7, SLC8A1, RGL1, NCF2, DIP2B, ADAMTS17, KCNK10, SGCD, CNTN5, FADS2, LSAMP, TMEFF2, FAM81A, GRM3, KCNC2, GUCY1A1, NPAS3, TRABD2B, ARHGAP12, ADGRG1, CHSY3, TIPE3, FAM107A, CRMP1, ETV6, SCN9A, DENND1A, PRUNE2, MAP3K1, CCKBR, RESF1, ZNF385D, BMAL2, CAP2, ASTN2, TOX3, VSNL1, STOX2, ATP1B1, NMNAT3, ARAP2, HNRNPLL, FBXL6, ABTB3, ESD, RABGAP1L, DYRK1A, LARP6, SLC2A13, KCND3, SETBP1, FAXDC2, GPHN, ANGPT2, FN1, ACVR1C, DLGAP2, INPP5F, SSX2IP, SUSD6, HSPA12A, PRICKLE2, USP24, MYO5A, PDZRN4, KCNK2, AOPEP, QDPR, BMERB1, RHOF, CNTNAP5, EYA4, ABHD3, CA2, GRIA3, LRP4, ATP8B1, HS6ST3, NETO1, PALS1, RORA, PLD3, TRIO, DENND4C, NCK2, STK31, EML1, NUFIP1, CAMK2A, HECW2, ZMAT4, RUSC1, EDIL3, FAM13C, PDZD2, RYBP, REEP2, DRAM1, GRK3, KCNJ10, KCNJ3, PPM1E, LYPD6, TNRC6B, ANK3, COL4A6, VSTM2A, HOMER1, RNF19A, PDGFRB, PDK2, ACAP2, CYBRD1, NDUFB9, B2M, CLASRP, PHLPP1, MPPED2, RALGPS2, MLIP, CTNND2, SCLT1, SFXN5, ERBB3, HDAC9, CSDC2, SVOP, PTPRG, RUNX1T1, UCHL3, ILDR2, FYN, SLC25A48, SOBP, BRINP1, PRKCB, KLK6, HDIP1, ROCK2, P4HA1, BBS2, ME2, NTM, ADGRG6, ADAMTS19, GPM6A, SLC7A11, FOXP1, C3, FUT8, CADM1, SNTB1, TRAF5, KAZN, EBF1, SCN1A, ST6GAL1, SLC4A4, LRP6, SNX30, MT-CO2, SIK3, TIAM2, SLC30A10, CD109, ARPP19, KDM6A, DNAJB1, GRIA4, PRDM6, HSD17B11, DGKD, NOL4L, AIG1, UNC5D, MSI2, DHRSX, PGBD5, DZIP3, LZTS2, SRGAP1, ID1, GPC6, CAMKMT, ETV5, GLIS3, PTK7, SNAP91, R3HDM1, MYO1D, GRB10, DOCK1, ST6GALNAC3, ELMO1, SGMS2, PHACTR3, PDE1A, TPM1, NR4A1, SLC15A2, PLK2, SMAD3, ALDH1A2, CDK19, ANKRD50, SASH1, RALGAPA2, ATP6AP1, KANSL1L, LIN7A, GRM7, DOCK4, REPS1, TGFBR3, SMOX, CRH, SLC20A2, TTC39C, RICTOR, ANKMY2, ZSWIM2, MYLIP, PHKB, HIVEP2, PAK2, SV2C, OVOL2, AGPAT4, PPP4R4, PPEF1, IL1RAP, LRRFIP2, TGFA, EPHA5, CDH8, CHAD, COL1A2, TLE1, SPARC, ACO2, ZIC2, SENP7, LURAP1L, LRFN5, PTPRO, PTPRK, GLDC, UBR5, CLVS2, NPHP4, BCAS1, AFF3, CARMIL1, TBC1D9, SLC35F3, RC3H1, DZIP1, STMN1, PTBP2, CAMK2N1, EPHA7, IFI44, ESRRG, ANXA4, OLFM1, SCAF11, GRM1, SPOCK3, TRIM2, ASIC2, KSR2, SYNGR3, ANOS1, ZDBF2, SFMBT2, JAZF1, CNTN1, SYN3, HIBCH, ATP6V1F, KIF2A, RTN4RL1, UNC13B, NUP93, CNP, KHDRBS3, HMCN1, ATXN7L1, NR3C1, PIP4K2C, TMC1, CD84, SLC38A2, STK32A, SLC25A21, BLTP3B, SORBS2, TOX, RPA1, N4BP2L2, ZNRF2, SRI, TEAD1, LPGAT1, GDA, BCL2L1, MVB12B, TNS3, HTRA1, KIAA1217, NRG3, MCTP1, CCSER1, RGS7, GATAD2A, MEIS1, THSD7A, CACNA1C, COBLL1, IL34, MICU3, SEL1L3, PPP6R3, LMTK1, FRMD4A, SLC5A11, CCDC126, BCAR3, ZBTB16, DIO2, AK4, TMEM131L, SUCLG2, SYNPO, MAP4K3, HECTD2, SRPK1, CUX1, SLC26A4, RAB31, PDE9A, MBNL2, PROX1, ABI1, STRN, KIF5C, MTMR10, STXBP3, LDB2, SUPT3H, PTN, IL1RAPL2, CCDC192, ARHGAP29, SGK1, SMAD6, NLN, LAMB1, NCOA7, MCUB, TSPYL2, C1orf226, RYR2, BRINP3, CYP27A1, UST, TRMT11, PPFIBP1, PRMT8, LRMDA, HMGCLL1, MICAL2, PLCL1, ANKRD44, CABLES1, SHLD1, THSD4, EPSTI1, PHYHIPL, DOCK2, PHIP, TSPAN5, SULF1, DYNC1I1, CCDC175, PLA2G4A, SAMSN1, MSRA, TOB1, MPP7, MARK2, PARD3B, NR4A3, SATB1, ARFGEF3, ETFRF1, KIT, CAMK2G, GRK5, GNG2, RIC1, UBE2E2, ATP8B4, TSSC4, SLC13A4, GAREM1, PAN3, MITF, WASHC4, LTBP1, BICD1, SLC26A5, CFAP95, LRCH1, ENTPD1, FGD4, SNX9, MTUS1, SORL1, SPATA6, CHGB, PNISR, USP30, ADAMTSL1, RORB, FRMPD4, TRAF3IP2, CACNA1B, PPP1R14C, WDR7, RPS27A, BMPER, SLC1A3, ABHD12, KCNIP3, SLC1A1, NPAS2, CD14, RNF216, FGD2, UACA, TTLL7, EVI5, EPC1, PHACTR1, EPN2, GAL3ST1, ST8SIA1, MYO5C, FAM131C, MT-ATP6, CNKSR2, RFWD3, ADCY2, METTL16, IL13RA1, GATB, TFPI, ERBIN, TAF3, SPON1, WDFY2, NOVA1, CHD9, NHSL1, FAM107B, CAB39L, LGI1, MYH10, PDE7A, LRRC8C, NEGR1, MAT2A, RTN3, DOCK3, NAV3, KCNAB1, VSTM4, DKK3, PTPRB, ELOVL6, KAT6A, CALD1, SERINC5, NBEA, MT-CYB, ATP6V0A1, CERS6, VWA8, DISC1, PCSK1, IGSF9B, KCNT2, AMOTL2, GNAS, KYAT3, LAMA2, SNX25, MLF2, FAM149A, EPHA6, PLEKHA5, CDKL4, XKR4, FAT1, ALCAM, KLF7, ZFP36L1, CLASP2, DENND2A, MMD, CD9, ENO1, PLCB4, DTNA, FOXN3, SLIT3, TMEM108, ANGPT4, PSAP, DGKG, ADD2, SIDT1, ACSS1, ZNRF1, BGN, ACADL, TMTC2, SORCS3, JMJD1C, DOCK9, RBMS3, PRKACA, YAF2, RGS17, DNM1, LINGO1, LCP1, C2orf80, BRINP2, SOX2, AFF1, SEMA6A, XYLT1, ZNF638, FYB1, TANC1, NAF1, HSPA5, MASP1, FMN2, NT5DC1, PRPF31, PARP4, ARHGAP15, TOP6BL, PHF21A, ITGAV, MCF2L2, SLC1A2, C1QB, TAOK3, GAP43, IRAG2, MOBP, EEPD1, FOCAD, ADAMTS2, UCHL1, TANK, PFN2, CPED1, ITSN2, EPS15, USP53, CBL, WNK1, SCARB2, TF, PRKD1, ME3, PRR5L, ZBTB44, CRIM1, SPHK1, PDE10A, UNC80, CERS2, FNBP1, TMEM51, SNX2, ARHGAP42, MTMR7, HNRNPA2B1, SNTG1, UVRAG, PRKD3, GAS6, ZHX3, ADGRL2, KIF13B, MT-ND5, GPI, GTF3C1, RIMS1, PTBP3, BAZ1A, NFE2L2, RTN4RL2, CYTH3, MEF2A, TMEM163, NRF1, HCN1, SHC4, IRAK2, SCN3A, SNU13, PKD2, MT-CO3, NR4A2, CACNA1A, MTCH1, POU6F2, MYO16, L3MBTL4, PLAT, ITGB5, ANO6, ARFGEF1, ADIPOR2, TCF7L1, ATP10B, ST7, NFATC2, RDX, CSPG5, ANKRD17, LCLAT1, THY1, FHOD3, WWP1, NCAM1, FHIT, MOXD1, TREM2, ARHGAP24, ABCG2, ARHGAP21, SULT1C4, CCNY, GSN, ARSB, SCN2A, RNF170, KHDRBS2, RANBP3L, GUCY1B1, FBN1, ANO3, PKIA, ZNF804A, ARID2, SVIL, CEP85L, SOX5, SHQ1, WDR49, EIF4G3, PDGFRA, SEPTIN7, LAMA4, ABCC5, POLG2, EYA2, TNK2, SLC6A7, MTSS1, ABLIM1, LRRK2, TET2, FBLN5, RAPGEF5, TULP4, MAML2, SPHKAP, SH3GL3, PCCA, PIP4K2A, CRACDL, DCLK2, RYR3, MXRA5, KIAA1549L, KIDINS220, PALLD, ATG4C, FRMD6, RSRC1, PPP2R1B, ELP4, PICALM, MTUS2, CLEC12A, MAN2A1, TUT7, ASAH1, FOXO3, GUCY1A2, RAB15, AMMECR1, FAT4, CPE, ADGRV1, OPCML, MALT1, USP3, IQGAP2, TM6SF1, FXYD1, BLNK, HDAC10, RGS6, PTCHD1, ZDHHC2, SGK3, RIPK1, CDK8, NLK, SLC6A6, FLOT1, GNPTAB, YPEL2, KDM5B, ABCA1, FRMD4B, ELF2, TBC1D31, NCKAP1L, KANK1, KCTD8, CLIP4, ZNF483, PLD1, SLC41A2, MAPRE2, USP25, SESN3, OTUD7A, TTC21B, GATM, MAP1B, SLC25A4, FBXW7, HTR2A, GYG2, SKAP2, EXPH5, COBL, NOD1, MTMR2, LRP1B, SANBR, CLIP1, ATP2B1, ADCY8, SLC6A15, SH3RF3, ARGLU1, FAT3, JAM3, LPP, MAP4K4, PDLIM7, SGCG, SHROOM4, INPP4A, BLTP1, SLC27A3, TRPC4, BASP1, PCDH15, SALL3, ZFAND6, MAGI3, TSHZ2, ROCK1, SPRED1, CHPT1, ZNF704, DPY19L3, MYO10, TMOD1, FGF14, NFAT5, LRIG1, PAMR1, ENPP2, ITPRID1, PRR16, ARID4B, HTR2C, CTNNA2, MYOF, CHADL, MAP7, BRD10, DPP10, RNF144B, MYO9B, SLC2A1, AEBP1, SLC2A12, FAM13B, BHLHE40, GNA12, CECR2, STXBP4, ECHDC1, NDE1, PEX5L, RAP2A, PDE3A, GRM5, PLP1, YES1, NPL, STAU2, MEGF10, APOE, KMT2C, GABRB3, FNIP2, HECW1, CP, CHGA, ZNF536, KYNU, NETO2, CAMTA1, ATP13A2, ENPP6, DCUN1D5, C1QA, SLC9A7, CDS1, RBFOX3, MDH1, SLC36A1, DKK2, PLPP4, TNRC6A, RAPH1, NAV2, CCDC92, NOTCH2, KLHL29, CNTN6, PDLIM3, ABI2, SPTBN4, ACSL3, ELOVL5, TNS1, ENOX1, SIAH3, SAMD12, TMBIM6, GIGYF2, RNF150, SRCIN1, LRRC7, NR6A1, HS3ST2, PLCXD3, PIP5K1B, ARHGEF12, SORCS1, GALNT1, BMP2K, EML6, NCALD, CHD7, KCNQ1, DBF4, ADAM32, GPR137C, MERTK, TGFBR2, GALNT12, SLC25A12, GLCCI1, NXPH2, CRYBG3, ARHGAP32, NGEF, SLC24A4, CDH13, GABBR2, GALNT18, YPEL3, ARHGAP18, RPS6KA3, TET1, RNF180, ZNF608, THRB, LHFPL6, MARCHF1, CACNG4, GXYLT2, LNPEP, RPUSD1, PRKG1, CSMD3, TOGARAM2, DOK6, MAP4K5, BTBD10, C7, DLG1, USP47, TIAM1, GPD1L, MEF2C, POLG, CUX2, APBB2, CACNA2D1, PDE4D, ARHGAP28, MDGA2, LAMA1, SH3D19, ZIC5, GRIK4, RAB8B, NTN1, WWC2, PTPN13, DLC1, HSPB8, PIK3R1, SCD, ZNF521, ELF1, RHOBTB3, GPC4, APBB1IP, CTTNBP2, RANBP9, BEX5, HFM1, CDH10, ABCA9, NXN, DPY19L2, BAZ2B, NRXN1, CXCL12, SLC16A10, ZFHX3, WDR17, HYCC1, CAMK4, SNRK, PAPSS2, SLCO3A1, MBOAT2, SLC6A11, TRPS1, TRHDE, PLPP1, GADD45G, ACYP2, ADARB2, PRKCQ, AHCYL1, PTPN5, AJAP1, UBASH3B, RUFY3, RSU1, MYO3A, NMT2, ANKS1A, VPS37B, CAMK2B, AMD1, FADS3, CTTNBP2NL, STXBP5, ERBB4, SPATA7, NPC1, WWTR1, INPP5D, ITGA6, MIPOL1, GFOD1, QTMAN, EVA1C, FREM1, GPD2, ADGRL4, DMD, SLC39A12, THADA, GULP1, COQ10B, LRIG3, ID2, ASAP2, TECR, PDE7B, UGGT2, PDE3B, LIMD2, APCDD1, MT-ND3, NBEAL1, ZFP36L2, NECTIN2, AOAH, TRA2A, PPP2R2A, ANKRD55, RTKN, GPCPD1, TUSC3, GRIN2A, SLIT1, ZSWIM6, TMEM26, CASP12, OGN, ATP8A1, TEX10, PNPO, RASAL2, SSBP2, PPP2R3A, CA10, ARHGEF26, EXOC6B, ARK2C, HIPK3, NOCT, MARK1, PPARGC1A, GALNT15, TAF1B, PREPL, EGR1, CDON, TENM3, ADCY9, KCNH7, ANTXR2, UGT8, WSB1, SETD5, EGFR, TYRO3, RAPGEF1, EFR3A, APLP2, GMDS, SCARB1, KCNC1, SYNE2, COX4I1, THBS3, ENPEP, SCG2, OTUD7B, NECTIN3, NPC2, ARNT2, BTG1, TMEM87B, GABRA1, GLIS1, BACH2, FNDC3A, PLPPR4, GPR37, MACF1, SLC39A10, KLC2, GABRB1, RGS4, PDPN, UBE2H, DOCK11, NEO1, DDHD1, BZW2, SYT9, TNFRSF21, ERMN, CYP4X1, NAALADL2, YWHAB, VWA5B2, KCNN2, FOXN2, ACTN1, CHL1, TPP1, ATP9A, CASK, KCNB2, PRAG1, FGF12, NKD1, CRTAC1, PSIP1, APAF1, IKBKB, PLXDC2, ARL15, NRXN2, SP100, PAIP2B, CD63, CTNNA1, PDE8A, LUZP2, MAOB, TUB, MBTD1, YWHAZ, RALY, DCLK1, PGM2L1, NINL, ALX3, GRIN2B, NFIA, NPNT, LARGE1, CYRIA, SHISA6, SYNJ2, ASPA, ZNF462, PEBP4, SRPK2, KCNK13, CREB3L2, PPM1L, CD74, RMND5A, ARRDC4, ARID1A, CD58, ERC2, WWOX, TMEM65, STAMBPL1, FLI1, SVEP1, PTPRC, ITPR1, IKZF1, NSMCE2, SLC3A2, DDX6, STON2, SRBD1, SEC24D, SPTBN1, CFAP263, ITSN1, TAFA2, BTG2, GNA13, PNRC1, KCNMA1, CTNNAL1, STX7, PLXNA4, CAMK1D, ACACA, SLC6A13, SUGCT, PRKAR2B, WNK2, POT1, DIP2C, ATAD2B, CDH19, RBPMS, RPH3A, HLF, OPALIN, PCOLCE, MTCL1, CCDC15, GLRA2, COL11A1, PPM1K, ADAM12, NUDT3, LGR4, PRMT3, MOB3B, F3, BCL2, THSD7B, TEX14, APOD, AASS, GAD1, CADPS2, JAKMIP2, LEPR, NRCAM, IKZF2, SCMH1, CCDC85A, CAPZA1, OSBPL1A, COL8A1, CTH, PRKACB, DCN, NTRK2, MSANTD3-TMEFF1, XRCC4, LIN28B, NCAM2, RBM24, CCDC141, BCAS3, UGDH, WDFY4, KIAA0753, PLEKHH2, FBXL2, FAAH, HHIP, UTRN, ZFHX4, PPP1R9A, LGI2, AGTPBP1, TIA1, TET3, IGF2BP2, ABTB2, SLC1A4, TUBB2A, STAG2, HUNK, CKB, GPM6B, DGKI, TOP2B, CYP4V2, CYFIP1, SGPL1, RNLS, CFLAR, OSBP2, MYO6, DACH1, ITGA1, BSN, ADGRB2, DOCK8, ARHGEF28, CREBRF, THOC2, PPP1R3C, CYFIP2, SPTAN1, KIF13A, ZFAND3, C1orf105, ZSWIM5, MT-ND2, SETD3, ATL1, MT-ND4L, ZMYND8, ID4, KIRREL3, GHR, SYN1, ZEB1, CA12, MEGF11, CSRP1, B4GALT1, KANK2, LYN, PLEKHM3, ST14, SLC20A1, PHACTR4, PLEKHG1, TLE4, GPRC5B, LRRTM3, PUM3, NF1, PCSK5, DPEP1, PHF20L1, MFN1, ARHGAP5, DNM3, SLC35F1, CD82, TTC39B, MYO1B, STRBP, ATP2B4, FAM13A, PRTFDC1, NRP1, MAPK10, COL5A2, CACNA2D3, ANO4, AFF2, PDE6D, ATP1A1, LMO4, TCF12, SAMD5, SLC13A3, GALC, KMT2E, KAT2B, LRRFIP1, PHTF2, NNT, DSCAML1, ADGRA3, PLEKHA7, TCF7L2, CPEB4, OXR1, SYBU, VAT1L, RNF13, SLC4A7, LFNG, SSH2, PACRG, STK4, SCN8A, TBX18, DESI2, FNDC3B, FOXP2, GABRA2, PPFIBP2, HYCC2, SLC22A17, NUAK1, ZCCHC2, GALNTL6, WASF2, GPC5, CALY, RAB11FIP1, ARHGAP25, METTL26, IVNS1ABP, MT-ND4, USP54, NTN4, CS, KCNH8, PSD3, KLHDC9, SLC24A3, HNF4G, TESPA1, HLCS, CTNNA3, RUNDC3B, PARVA, REEP3, RALYL, PXK, RASL11B, QPCT, SEC14L1, TFDP2, HSPH1, CADPS, CCDC93, SH3GL2, CACNG2, XPR1, RFTN1, MYO9A, MTCL2, PLOD2, ELAPOR2, FAM3C, SLC17A5, HHAT, TAGLN3, INTS1, TOX2, MT-CO1, LYPD1, EPRS1, SPARCL1, TTC7B, EYA1, MMP2, TMTC1, SRRM4, ATP9B, PREX2, ANKRD28, FBLN1, ARPP21, PDZRN3, GRM8, DENND5B, UNC5C, NWD2, ITPRID2, PPP1R1C, BBX, RGS20, SEMA3D, FEM1C, R3HCC1L, RHBDD1, RFX4, KCTD1, ALDOC, STK39, KIF16B, GAS7, SYNJ1, ACADVL, ST6GALNAC5, GPATCH8, WASF1, MCU, MDFIC, EPB41L2, RGS10, MRC2, PHF11, RASSF8, EPB41L4A, KCNJ6, SHTN1, ELAPOR1, CAMK2D, EHBP1, DNAJC2, PTK2, C8orf34, DLEC1, ROBO1, ABI3BP, EML4, MICU1, TIPARP, RAVER2, MAGI1, GAB2, TUBB4A, PIK3C2B, OSBPL10, CACNB3, NCOR1, DERA, PRKAG2, PIK3AP1, DPF3, NRN1, CDK14, SORT1, MAP3K5, OSBPL9, SAMD4A, TMEM64, DOCK5, NT5E, PLPPR5, MBIP, MYT1L, DIXDC1, BMPR1B, ARMC12, CERS4, MAST2, PLCL2, GNAO1, RTN1, QKI, NINJ1, PACSIN2, ZNF831, SMAD7, DAPP1, TMEM245, KCNMB4, ASB3, MOG, CARMIL2, SYT4, GABRB2, HOOK1, DAB1, PRKCA, TMEM117, NRG1, DLX5, TFEB, OLFM3, LNPK, SERGEF, ARHGEF3, TLE2, ADAM22, CSPP1, INPP4B, ARHGAP26, CCP110, YAP1, TRPM3, ADAMTSL3, ARHGAP31, PLA2G7, GRIP1, GLG1, RAP1A, NAP1L5, NOS1AP, BICC1, ZDHHC14, IRF2, RFX3, CIT, NMNAT2, DCX, PARD3, ZBTB20, TMEM196, DAAM2, SLC6A20, GALNT16, SLC6A1, NIN, SEMA5B, POLR2F, PLCB1, RIC8B, ATP6V0C, SH3PXD2B, MAN1A1, EPS8, GNS, NAV1, VWA5A, TTLL11, FILIP1, SEMA3A, ABCC4, CDH9, CHST9, CDKN1A, CRYAB, BNC2, ATP11C, GDPD1, GALNT17, RTN4R, PCMT1, ATP13A4, FOS, OGT, YWHAH, SNX6, COLEC12, STARD13, LAMA3, DUSP1, RADIL, PCSK6, ITGA9, GPLD1, PCYOX1L, NEBL, IGFBP5, PEG3, FBXO11, LNX1, STK38L, ANK2, MRAS, KLHL2, DLGAP1, MRTFB, FNDC1, MARCHF6, DST, PPFIA2, ITGBL1, ME1, PTGS1, FTO, CHCHD10, ANKIB1, RGS7BP, SCG5, RETREG1, PPP1R12A, SLC12A2, VTI1A, ETV1, TNR, CDH18, NEURL1, CFAP69, DGCR2, SEZ6L, EEA1, LMO3, RASSF3, NKAIN3, PLXNA2, CSMD1, CSGALNACT1, SNX13, SYT1, CDH2, EPHB1, ENTREP2, CREB5, CCDC91, ZNF827, RPS6KA2, ELAVL2, FRYL, SLC8A3, TBC1D12, C5orf24, LIMA1, ADAM23, CSRNP3, ABCD2, LPAR1, KCTD16, NHSL2, NELL1, HSPA4L, GAB1, SV2B, AP1S1, RFTN2, RNF217, NYAP2, MMP16, PAK3, STXBP1, ANP32B, FGFR1, MGAT4A, DPYD, RIPOR2, MEIKIN, KCNH5, GLI3, IQCJ, CDC14A, ST8SIA3, MSRB3, MSH3, GABRA5, CD302, CEBPD, TMEM135, GRAMD2B, NRXN3, GALNT13, AGMO, SLC16A7, CST3, USP6NL, MARCHF11, CLDND1, TBC1D22A, NBL1, FRMD3, DNER, SGPP2, ZMIZ1, OSBPL3, PELI2, CDKN2D, FAM171A1, KCNK12, UPP1, GRB2, EIF2AK3, RHPN2, LCOR, VGLL4, CLMN, ARRB1, FIGN, OLFM2, CLCN3, TOR1AIP1, VEGFC, MT-ND1, GRID2, TMEM178B, ZNRF3, SATB2, FARS2, HIPK2, RPS19, ADAM10, PID1, UNC79, CPM, IRF8, LDLRAD4, BCKDHB, CMIP, SMYD3, ANGPT1, PSEN2, NRGN, TSPAN4, UNC13C, COL19A1, ADGRL3, RBFOX1, TJP1, DENND5A, RPS6KC1, TESC, PXDNL, CALM2, KIFC2, SLC9A9, NEDD4L, PDGFC, CDKL5, PARM1, GOLIM4, ICA1, SBF2, CALN1, TESK2, RUNX2, DUSP10, NXPH1, FAM124A, METTL15, MBP, BTBD8, C2orf69, DOCK10, ARHGAP17, FBXO25, KCNB1, FEZ1, IFT57, SNX29, ROBO2, ADAMTS6, CCN1, RILPL1, SPP1, SECISBP2L, ADAM17, KLHL1, EFEMP1, HTR2B, IGF1, PDLIM5, CDH20, IQSEC1, NHS, ITIH4, FRAS1, WDFY3, FOLH1, CGNL1, NCDN, TSPAN13, PIAS1, TBC1D19, SLC24A2, MAP2K4, HGF, FMNL3, RAD51B, FOXO1, CEP85, PTK2B, DCAF6, SDCCAG8, ARHGAP22, DLG2, LEF1, REPS2, ACSS3, CDKAL1, ITPR2, PLEKHH1, KIF1B, FERMT2, SNRPN, SLIT2, FCHSD2, PPP2R5A, BCL11A, EPHX4, ADD3, SLC25A13, CLCN5, KCNQ5, CNTNAP2, SLC14A1, MID1, SYNPO2, RPS23, ARHGAP20, ABR, CHST11, SCRG1, C1QTNF4, ADK, PREX1, SPIRE1, CCL2, PTPRT, SLC35F4, CNN3, LIX1, ZIC4, AMPH, NELL2, SLC5A5, PGM1, TSC22D4, APP, CACNA1E, PPP2R2B, UBE2E1, B4GALT6, PPP1R16B, RNF125, TSPAN2, TSHZ3, TLK1, VPS13A, NUMB, DNAH11, FMNL2, PLEKHG3, NDST3, KCNIP1, REV3L, CCDC50, PACS2, ARHGAP23, MARCHF4, HEPACAM, LRCH2, TSPAN15, CELF2, RBM20, CCDC88A, VRK2, TPCN1, GBE1, TMEM164, NCAN, RBM26, SLCO2B1, RGCC, AAK1, EPB41L4B, PBX1, SGTB, CMTM8, KIFAP3, WWC1, NR3C2

Column: CTM2-12-e886-s007.xlsx-Dalmatian_pelican-PBMC-Gene
Caption: Table S2. DEGs in cells of different tissues across all species  Click here for additional data file
Genes (761): FOXO1, LUC7L3, SAT1, THYN1, KAT6A, NUB1, RPL35, TMEM131L, GNL2, ANKRD17, PARP14, BPTF, GIGYF2, PMP22, NEMF, YTHDC1, CAPZA2, EDC3, UBP1, SF3B6, DDX1, ARHGAP29, TTYH3, PUM1, DDX46, BBX, HSP90B1, ANXA1, UBXN4, SMNDC1, PARP1, NDUFV3, SSB, RBM5, HDAC2, SPTBN1, RPS21, SYNM, RBM25, CELF2, RPL27, TNRC6C, ARPP19, PHF11, ZRANB1, MORC3, SACM1L, KDM6A, RPL3, RB1CC1, RNF213, HMGB1, IL7R, RPL36AL, CDC5L, EIF3M, RPL12, INO80, MED13L, STK38, PRKD1, SF3B1, ITPR1, APP, SRSF7, HDGFL3, U2SURP, HS6ST2, RRBP1, XPC, RCSD1, BRD7, XRN1, PKN2, HPCAL1, STK38L, SFPQ, BRD1, HNRNPAB, USP25, RNF19B, RABEP1, H2AZ2, ABCE1, PTPRJ, TAF10, ARID1A, RPS15, RASGRP3, RGS18, MYO9B, SMARCA5, NSD1, TRAF3IP3, ARGLU1, MAPK6, OTUD6B, RIPOR2, RBPJ, RPS8, CEP290, PXK, ARHGEF6, SRSF3, STK17A, TNRC6B, MGST1, PRPF40A, ASAP1, TRPM7, NIPBL, MIA2, RPS10, FKBP4, AIMP1, CCDC88A, HIVEP2, ZNF462, ZRSR2, USP7, CD81, ATF4, PCF11, RPL7, SRP14, RPSA, SEC62, MATR3, NONO, PLCL2, FMR1, DYNLL2, LSP1, SWAP70, ARHGAP24, ADAM17, SETX, DSTN, FGL2, PCNX1, PA2G4, S100A4, EIF3A, RPL31, STK10, TOP1, NUTF2, DOCK11, CBX3, RALGAPA1, WNK1, DICER1, DEK, RAP1B, XPO1, CEP152, HNRNPDL, PSME3IP1, LMNA, UBA2, ZNF326, OSBPL8, HNRNPA3, TIMP3, EVL, FAM3C, KIF1B, EHD4, TFPI, NKTR, PPP2R2A, BOD1L1, CCNL2, CSRP1, BBS2, SETD5, RPL6, BSG, GNB1, IFI6, ZFC3H1, RPS25, REV1, TBL1XR1, CYSTM1, LRRK2, RAB35, CANX, SDE2, PIP4K2A, IKZF1, HSPD1, NUDC, PTPRE, SNW1, ST13, EPC1, PPIA, HOOK1, GATA3, INTS13, EDF1, SNRPE, RPL26, CCDC186, HNRNPU, SSH2, BRWD1, RPS2, CHAF1A, WDR44, CCAR1, ATP2B1, HSPA5, RUBCNL, RPS3A, NAP1L1, CNTRL, RRP1B, GNPTAB, CEP112, QSER1, PIK3CB, HSPA4, PRRC2C, CRYBG3, RASA3, SCAF8, TUT4, JUN, ITSN2, STAT1, MPHOSPH10, NSA2, MRPL14, ARHGDIB, AGFG1, SEPTIN7, ARHGEF3, HNRNPR, IL16, CHD1, ZBTB38, ATP5PB, SETDB2, NUCLEOLIN, YAF2, ATAD2B, RPL22, ANKRD11, CD247, FYTTD1, LYSMD2, RPL19, CCNL1, APC, TMED5, THOC2, DDX27, SFSWAP, ZNF318, CEP170, MRAS, ARID4A, HINT1, SGMS1, SSBP3, LRRFIP1, CD74, SRRM1, ZCRB1, TRA2B, DARS1, PTPN1, BLTP1, PIK3AP1, RPL23A, CNOT1, CELF1, YY1, HECTD1, SLTM, CHD4, NSD3, SLU7, ATXN7, ATP6V0C, CD3D, NCOR1, ARF6, ARHGEF18, TMOD3, EIF5B, CCDC50, CHMP5, SYTL3, SMARCA2, AQR, MAP7D3, FHAD1, SELPLG, BASP1, RASSF3, RPL34, SNRPD1, SRGN, FGD3, CCT2, ANKRD10, RPL15, QRICH1, PAN3, CARMIL1, DUT, CNOT6, RPS17, SETD2, THRAP3, SRSF11, SLA, RBM26, FAM120A, NIBAN1, RPL11, RPL23, CSNK1A1, IK, PPIP5K2, IWS1, WAPL, SCCPDH, TLNRD1, ZC3H15, RPL37A, ERO1B, MDN1, REV3L, DDRGK1, DNTTIP2, PDAP1, GSN, AP3D1, PPP4R3B, CCT3, RSF1, RBMX, C1D, GON4L, RPS23, USP34, ANXA2, VAPB, PPP6R2, MESD, SLC4A7, SYNCRIP, GCC2, CHD2, RPL7A, SPTAN1, RSPRY1, ARF1, YBX1, SESN1, FTH1, TRANK1, ADD1, SET, SUPT6H, ZEB2, TM9SF3, ITGA4, AKAP8, PAIP2, TTC1, MGAT5, SCAF11, ZNF292, NFKBIA, SPAG9, BAZ1B, RSL1D1, RUNX3, JAK1, GNG2, MTRES1, ZNF644, SMAD2, ZC3H18, KDM3A, PARP15, PSMC6, ERCC5, IFNAR2, ADCY7, RPS11, SMC3, RESF1, RPL10A, RUFY1, ATP6AP2, GPN3, MOB3A, RAD21, PSIP1, ANKRD44, RNF130, PAXBP1, EIF4A2, BLNK, ITGB1, SLC12A4, HSPE1, PDE3B, HSPA4L, TPR, STAG2, EIF3E, MEIS1, RPLP2, TRPC3, VPS13D, JADE2, PNISR, UBR7, IRF2, IMPACT, TAF3, CDC42BPB, HNRNPM, BTF3, RFC1, BTG1, ATXN2, RPL21, NKAPD1, SMAP2, DAZAP1, DENND4A, ZNFX1, ANXA5, UQCRB, ARHGAP15, JARID2, HSP90AA1, BMS1, RPL37, MYH9, SVIL, SERBP1, CDK13, RPL9, RRAS2, CDK5RAP2, SMARCE1, ATP10D, CNST, RBM39, KLF6, ZC3H13, CCDC88C, LCP2, PIK3R1, RPL32, TCERG1, G3BP1, RPL13, PHIP, SNX13, RPL8, PPP4R3A, RTF1, DNAJA2, MIER1, KDM5B, CARD11, MED1, SNRPG, ROCK2, IRF1, HMGB3, BAZ1A, DHX15, SAP18, ANGEL2, RPS5, RAB8B, PLCG2, RANBP9, RSRP1, CHD7, SEPTIN6, RDX, RACK1, PSMB2, RNF11, BTBD8, HNRNPA2B1, RPL14, PSMD4, CUL4A, HPSE, PSAP, RPS27A, WDFY4, SON, RAC2, AKAP8L, ABI1, IFRD1, PABPC1, TESC, BTG2, OLA1, PNRC1, OAZ1, NCOA3, ITPRID2, S100A11, DOP1B, IPO7, ATRX, RGS1, AKAP13, EVI2A, WDR33, DR1, RANBP1, B2M, ELF1, IGF2BP3, JMJD1C, RPS6, RPS24, ARHGEF12, PDCD4, RPS15A, KMT2E, MORF4L1, F10, TARDBP, DENR, SBNO1, PTPN2, USP10, CHD9, RPL17, SUGT1, PPP1R12A, RPL5, ARAP2, GAPDH, LYST, KCTD12, HSPA9, NRIP1, RPS7, ZNF608, SMC4, UPF1, IRAG2, NAA15, GPBP1L1, VPS13C, PRRC2B, SELL, RPS16, DUSP1, ABCF2, ITM2A, HSPA8, RIF1, SPEN, N4BP2, IL1B, SRPK2, ITPR2, RAB10, FAM107B, SLK, CTDP1, RPS20, RPL30, NSRP1, NUP88, ADSS2, NOP58, HNRNPH1, PREX1, ATP5F1A, VIM, CTCF, LAPTM4A, CRY1, RHOA, NAP1L4, FAM133B, PRP4K, CIITA, TTC3, ZNF638, EEF1B2, ZEB1, PAK2, RPL35A, LTV1, UPF2, ASH1L, PGK1, UBE2V1, NECAP2, UPF3B, KIF5B, PNN, PHRF1, CIRBP, PDIA3, ZNF831, EIF3B, PRKAR1A, RSRC2, PTEN, RBBP6, EEF1D, EIF3F, GOLGA4, TRIM24, SRSF10, LARP7, HERC2, CTSB, ATP11B, STK26, JPT1, EIF3D, CSDE1, TSC22D3, ASAH1, SYNE1, ARID1B, KMT2C, EP300, CCT5, TPT1, LBR, EML1, R3HDM1, ADD3, RBM17, DDX5, ACTR3B, TET1, LPIN2, SURF6, GLRX3, ZFAND2A, CCNI, APBB1IP, ANKRD12, MYLIP, NDUFA5, RPL36, GATA2, TMED10, ZMYND8, ATOSA, KIAA0040, TALDO1, SUMO2, RPL27A, ARID4B, PLEK, TMF1, TET2, MTDH, NOP14, TOP2B, PCMTD1, ERBIN, PPP3CA, PSTPIP1, TBC1D4, ESF1, STIM2, ILF3, MZB1, HNRNPH3, EP400, UBTF, LRBA, DNAJB14, DNAJB6, H1-0, ATXN7L1, PRPF38B, NFKBIZ, SREK1, CTBP1, TRIP11, DENND2A, BCLAF1, RFC2, GOLM2, LDHB, NUCKS1, EPB41, FILIP1, PBRM1, USP3, DOCK10, CD9, PARK7, EIF3H, CXCR4, COPS2, FN1, PTPRC, RASA2, CD3E, WDR43, BRI3BP, RPS12, TRAM1, URI1, BCAS2, HMGN3, MYCBP2, SAMSN1, FAM114A2, SERPINE2, CKB, CCDC93, CLNS1A, UBE2H, CREBBP, LMNB2, RPS3, ZNF217, DIDO1, PPIG, LARS1, HPF1, KMT2A, SELENOP, NPM1, SPI1, TRA2A, ZMYND11, MACF1, PHF3, NSUN2, MIF, HVCN1, SMC6, MEF2C, STX7, HELZ, GLCCI1, RASSF5, SRP72, C1QBP
